Source: Rummagene, which extracts columns of genes from supplementary tables. Genes are given as human symbols even where the study used another organism, and not in the table's order.

Genes (30): ASCL1 BCL11B CALB2 CUX2 DLG4 DLX1 DLX2 EMX2 ETV1 FOXG1 FOXP2 GAD1 GAD2 GAPDH HTR2C ISL1 LHX2 NEUROG1 NKX2-1 NR4A2 PAX6 POU3F2 RELN SATB2 SLC17A6 SLC32A1 SOX1 SST SYN1 TBR1
Column: biology-14-00217.nxml-Table_1-ID

Paper: PMC11852092
